Source: Rummagene, which extracts columns of genes from supplementary tables. Genes are given as human symbols even where the study used another organism, and not in the table's order.

Genes (276): CCNA2 GUK1 PTGER3 ENPP2 RABIF CCNE2 TXNRD1 PTGER4 SERPINA1 CYP4F12 RAD51 GALK1 ABCC5 HPRT1 PCLAF MTHFD2 CARS1 CDC25B CDC20 PDE4A GMPS IFNGR2 SORBS2 RABGGTA NNAT PDZRN3 SC5D DDIT4 CACNA1D MVD KIF2C PSMD1 SUSD6 CDK8 GPSM2 ADRA2A GLA CD44 RALA SLBP CIRBP TAT WWP2 FANCG JAK2 SEMA3E IQGAP2 DUSP1 APOD F3 FBLN1 YWHAZ CYP4B1 NUP62 CDO1 UBE2V2 RAD51AP1 GNG12 DOCK1 ATP9A PNMA2 DLGAP5 NUDT1 LAMA2 RRM1 TYRP1 EVPL MCM7 BRCA1 KIF13B UBE2C HNRNPH2 PSMB3 DDX39A MAD2L1 SLC4A7 AURKB FCER1A P4HA2 BARD1 SEC14L2 CENPE MYBL2 CNN3 NELFE PHLDA2 RGS5 CDC25C MKI67 PTPRT RFC3 XPOT NTRK2 WFDC2 MCM6 KCTD12 HMGB2 FBLN5 CP CREBL2 FOS CAT RBMS3 GLI1 EBP LMO2 GGCX MAPRE1 CDC45 SLC25A1 ZBTB18 FADD STMN1 HMMR SSPN EZH2 TRIP13 CDC34 ATP2A2 DPT ALDH2 PFKP FEN1 GNG11 HNMT SDS ABCC10 NEDD9 GABARAP SF3B4 GRIK1 PRAME IGFBP4 STC2 SRSF5 ITPR1 TIMELESS LPL DLX2 KIAA0319 SEC61G ARHGEF6 MT2A POLD1 KIF11 MRPL12 PIP PIR SAC3D1 CKS2 SIX1 SMARCA2 NUP155 TIMM17B SFRP4 TPX2 PNRC1 CSE1L FRZB PKMYT1 SLC14A1 LARP1 CCNB2 ACD ARHGAP32 ZWINT TBCD NR3C2 TENT4A ELOVL5 TGFB3 CCT6A FOXM1 AASS GSTM3 CTSD RFC4 PSD3 NEK2 SPAG5 HNRNPAB LRIG1 NCOA1 PUF60 PDCD4 PIN1 SLC16A3 PTTG1 SLIT2 EGR2 LMNB1 CCT5 KIF14 RRM2 CNTN1 EPHX2 ABTB2 ESPL1 GYS2 KIFC1 BUB1B TXNIP OMD CX3CR1 ABCA8 DYRK2 LIG1 QDPR PLP2 SSRP1 PLIN2 H3C4 ITM2A CH25H H2AZ1 ADRM1 CDKN3 ADH1B GEM FGL2 TROAP JMJD6 NDUFA9 FMO2 BUB1 MEIS1 CHAF1B C6 TXN NME5 TOP2A WDHD1 RTN1 CCNF FUCA1 ABCA5 ALDH1A1 CENPF SH3BGRL LRP2 MELK NVL LEP SORL1 TLR3 DUSP4 TUBA4A MCM3 SELE EPCAM RECQL4 RAE1 BCL2 PSMD11 MN1 SURF2 POLR2H CSTF1 SPRY2 ADGRL2 CRIM1 MGP GAD1 CKAP5 PLK4 PSMB7 ALDH6A1 EXO1 CTSL ATP1B3 CTPS1 RNASEH2A HPN BCL2L1 FAS CCNB1
Column: 380495.f1.docx-0-Gene_symbol
Caption: Supplementary Table 1 shows list of 283 rank-significant genes for classifier building, by gene symbol (left column) and by description (right column).Supplementary Table 2 shows the internal validation results within the AM and RO datasets and the mean of AM & RO. These results are shown with respect to sensitivity (Sen), specificity (Spe) and balanced accuracy (bAcc) based on the ten times repeated ten folds cross-validation by each of the classification methods used. The classification are as follows: random forest (RF), logistic regression (LR), support vector machines with a radial (R-SVM), linear (L-SVM), polynomial (P-SVM), sigmoid kernel (S-SVM), a neural network with a single hidden layer (NNET) or cross method voting (Voting).Supplementary Table 3 shows the testing results by classifiers developed in the RO dataset and validated in TR or MA and the combined mean performance in TR and MA. These results are shown with respect to sensitivity (Sen), specificity (Spe) and balanced accuracy (bAcc), by each of the classification methods used. The classification are as follows: random forest (RF), logistic regression (LR), support vector machines with a radial (R-SVM), linear (L-SVM), polynomial (P-SVM), sigmoid kernel (S-SVM), a neural network with a single hidden layer (NNET) or cross method voting (Voting).Supplementary Table 4 shows the testing results by classifiers developed in the AM dataset and validated in TR or MA and the combined mean performance in TR and MA. These results are shown with respect to sensitivity (Sen), specificity (Spe) and balanced accuracy (bAcc), by each of the classification methods used. The classification are as follows: random forest (RF), logistic regression (LR), support vector machines with a radial (R-SVM), linear (L-SVM), polynomial (P-SVM), sigmoid kernel (S-SVM), a neural network with a single hidden layer (NNET) or cross method voting (Voting)  Click here for additional data file

Paper: PMC3515909
